Paper: PMC3389341
Source: Rummagene, which extracts columns of genes from supplementary tables. Genes are given as human symbols even where the study used another organism, and not in the table's order.

Column: fimmu-03-00185.nxml--TLR
Caption: Table **2**  TLR expression by mast cellsTLR1TLR2TLR3TLR4TLR5TLR6TLR7TLR8TLR9TLR10
Genes (7): TLR8, TLR3, TLR5, TLR7, TLR2, TLR9, TLR4

Column: fimmu-03-00185.nxml--Unnamed_0
Caption: Table **2**  TLR expression by mast cellsTLR1TLR2TLR3TLR4TLR5TLR6TLR7TLR8TLR9TLR10
Genes (10): TLR6, TLR9, TLR3, TLR1, TLR5, TLR10, TLR2, TLR7, TLR4, TLR8
